Paper: PMC13105711
Source: Rummagene, which extracts columns of genes from supplementary tables. Genes are given as human symbols even where the study used another organism, and not in the table's order.

Column: v1.xml-Table_1-Gene
Genes (17): PSAT1 ASS1 CBS QDPR MAT1A DBT BCKDHA GCH1 OTC BCKDHB FAH TAT PHGDH GLDC ARG1 ASL HGD

Column: v1.xml-Table_2-Gene
Genes (5): CBS ARG1 FAH DBT PSAT1
